Source: Rummagene, which extracts columns of genes from supplementary tables. Genes are given as human symbols even where the study used another organism, and not in the table's order.

Genes (910): C1S FOXP1 ITGAV MAN2A1 CCN1 PTAFR SLC9A7 RGS3 PARP9 FRAT1 SPTBN1 MXD4 KLF3 ZNF528 VWA5A GPX8 NUAK2 CDKN1A SERPINA4 SAA2 HID1 SERTAD2 TUBA4A ZBTB20 PHLPP1 LCN15 OBSL1 EMP2 MORC4 ERLN MGAT5 FLNC FUT8 HSPB8 MAP1LC3A CRIP2 ELOVL7 CACNB2 PTPRE HS3ST1 GEM MST1 EPHX2 CD74 HSD17B11 TRPS1 PRRG1 NPR2 MEIS1 CTSE NIPAL2 SCARB2 RHOBTB1 CRYL1 RAB11FIP1 ACP6 MAP3K8 SRD5A1 DPY19L1 ESRRG PM20D2 ZSWIM9 TNS3 LDLRAD4 RNF103 S100A4 GNAL AJUBA TUBB4A EFNA1 DPYSL2 HERC6 SFN CD47 PNRC1 FBXO16 PIP5KL1 ACAP3 SCN1B PCDHGC3 HERC3 DIAPH1 TMEM64 S100A16 CNKSR2 ME3 AIG1 C3orf52 MDFI MSN KYNU ARB2A GDPD5 VIM EPB41L1 ADAMTS9 CRYAB CCN2 ZSWIM4 P2RX4 LIMCH1 FLRT2 CEACAM19 SSBP2 PLEKHA2 SPTSSB STARD10 PLEKHA7 SBSPON PAQR8 GPT2 NHSL2 MT1X GLDC DIPK1A RALGAPA2 SIK3 TAGLN2 RAC1 SLCO2B1 GLRX5 MATN2 TPPP3 HSH2D CPEB4 SH3PXD2B SPARC PCOLCE UNC5CL PRRT2 GCA TNFAIP3 LPIN2 PLIN2 ANXA4 ISG20 C2orf72 GRHL2 IRF1 ENDOV GPD1L RBMS3 SPNS2 SAP30L HPN IRAK4 NT5DC4 SLC9D1 ACHE CCDC149 HBEGF LYST SEPHS2 CDK14 PBX1 PLA1A DENND4A CHST3 HYAL3 TSPAN15 TAC3 SLC2A10 UGT3A2 RPS27L PDGFRL PROSER2 SLC1A5 SMIM5 MPPE1 PFKP PID1 ARHGAP44 ADAMTSL4 PXDC1 FABP3 SORT1 HPD BTBD2 PITPNA CRIM1 A4GALT KLF12 UTRN SUSD6 ITGA2 PPM1L PDLIM3 WLS B4GALNT3 EPS8L2 FAM114A1 TRIM8 CD59 SORBS2 BKGD SLC1A1 ZNF395 STK40 BTG2 DCDC2 RAB27B PRAF2 TRIM52 MFSD6 UBXN6 MT1F ATP8B1 SLC25A23 PRKAA2 TMEM131L CENPB EFNA5 FOS HNMT APELA SEL1L3 ANXA8 ANG TSC22D1 EMP3 GRAMD4 SPSB4 CSF1 STAP2 RIN2 GLRX SPAG1 TFEB DOCK9 CLHC1 PAPPA FGG DLG2 PAWR TTC32 GPRC5A CEP85L NR3C1 SDCBP2 TGFBR2 SLC37A1 TENT5A IL32 VWA1 NECTIN1 AHR CABYR MGLL MBOAT1 BHLHE40 SLC16A2 TENM3 ABO S100A10 FSIP2 LPAR6 JUN CLU TMEM65 TUBB2B SLC9B2 RARRES2 HSPA4L PTPN21 SP100 ADGRG1 ASAP2 REPS2 UNC13C PLEKHO1 COMT FKBP1B NR4A3 ETNK2 ZNF618 BAMBI BMP2 ADTRP ANO9 PWWP2B MOB3B KCNJ16 DUSP10 ARL4C SMOX MAPK4 SERPINA5 SNED1 DGKA ZNF185 NFKB2 PPARA RBPMS APOBEC3C ALDH1A1 TINAGL1 KLF4 KCNS3 GNB5 HLA-DQB1 BIN1 FAM13A CSF1R C12orf75 GASK1B UBL3 NLGN4X CD44 PRSS23 TTR F2R GBP3 CD3G HPSE CLDN4 DST NAAA NDRG1 MICAL2 ERO1B COTL1 COL1A1 FOSL1 SELENOM CEBPD HACD4 FEZ2 CDV3 LCAT GRAMD2B SYNE1 GPRASP3 TLR6 FGA SDC2 LACC1 LYRM9 ZFP36 NCK2 SGK1 OGFRL1 SLC22A23 SERPING1 SLC30A4-AS1 MT1A TGFBI MTUS2 F2RL1 TMEM59L CSMD1 DDX47 CREB3L1 CACNB4 PLK2 ACSL1 MAP1B COBLL1 FIGNL2 SYTL5 PGM2L1 SHC2 DIRAS2 SULF2 AKR1C2 ABCG2 PIP4K2A NEDD4L CNTLN MR1 CDKN2B MINDY1 ITPKC TPM1 HUNK BAG2 SFXN3 PLXNC1 PCDHA10 CNFN RNF128 ITGB6 CEBPB PLS1 PPP1R15A GPX1 GADD45B WWC1 CEMIP2 ANXA8L1 ENPP5 FRMD4B TRIB3 SFRP5 ITGB5 RCAN1 SOS2 RBBP8NL RHOU SLC6A20 ESAM TSC22D3 DKK3 FSTL1 PLA2R1 ELAPOR1 TUBB3 MSANTD3 GPR161 TLE1 PROC LIPH HOXB7 BICDL2 CTSL LRCH4 MANBA CDH6 OLFML3 JCAD BCL6 HMGCS2 PAPSS2 NPAS1 GAA SIAE GPRC5C RNF43 MTSS2 PIK3IP1 WDR26 SH3RF2 HAPLN3 UCHL1 CIMAP3 FILIP1L ADM AKR1C1 OSGIN1 GAS6 GCLM ZC3H12A RHBDL3 CNKSR3 GLYATL1 PRR15L SIAH2 SQSTM1 ZMAT3 EPAS1 SLC41A2 RGL1 ADPRHL1 SHISA4 PLEKHA4 AKAP7 CDKN2A GOPC SESN3 ISG15 TRNP1 TNS1 PSD3 DUSP14 SLC19A3 SHROOM3 ANKRD1 KIF1B PKDCC SLC13A5 PCYT1B SLC16A4 SLC22A17 ABHD15 MAZ RASD1 MBNL3 HABP2 GCH1 EVA1B ARL4A TAGLN DUSP9 RAB3C ELOVL4 HCN4 N4BP2L1 TMEM154 B2M SEMA4F IDH2 NABP1 TBC1D2 TIMP4 C1orf115 ADARB1 LRRC1 JAK1 DUOX1 SGSM2 TP53INP2 BRI3 CYB561D1 ARAP2 ELF3 ADHFE1 IRAK2 MYOF CHMP1B PACS1 GOLGA8B FAAH2 THADA EIF2AK3 GCNT2 PIGX AGT CCDC107 DNAJC15 NOD1 SPATA18 KDM4B POTEC SERPIND1 CLMB APOA1 HK1 CDX2 SIPA1L2 HOPX DUSP1 IL6R EPPK1 CCDC88A YPEL2 EPHA10 RAPGEF2 SLC35D2 GLCCI1 EFEMP1 VAMP5 LGI2 LGALS3 ZNF641 DNAH2 DPYSL3 MYO1D TBC1D2B REDIC1 BTN3A2 APOL2 REEP1 SLC66A2 GPR157 PROX1 LTBP1 FOSL2 AFAP1 PER2 SIK1 ERRFI1 FXYD5 MGAT4B STON1 CDC42EP3 SERPINA1 NES PTPRN CFC1 CKB AVPI1 CAV1 EML6 ID4 PHF24 HSBP1L1 KHNYN ABCA5 COL7A1 GREB1L GSTA1 C2orf15 TTLL7 GPR160 FAM89B CITED2 TMSB4X RASSF4 ADGRL3 HABP4 MBNL2 B3GNT7 SLC7A11 ST14 ODC1 LRCH2 LIMS2 TANC1 FAM107B DIXDC1 KREMEN1 EGFR MAP4K4 PPL FAM43A RETREG1 POTEI SULT1C4 FOXA1 EXPH5 VGLL3 RTN4 IGFBP6 KRT80 AKR1C3 BTG1 CDK6 TDRP DOCK5 AQP3 PLAC8 LRRC23 FNDC4 RNPEPL1 FABP1 CDH1 IQGAP2 PAQR6 CAVIN1 PLXNA3 RBP1 TENT5B NR4A2 TTC7A IGF1R AMOTL2 HAVCR1 BACH2 HPGD DTX3L ADAM15 CD82 CLYBL JOSD1 RPS6KA3 SGIP1 DET1 ZSWIM6 MAST4 C1orf116 KLF2 A2M TMPRSS6 NPEPL1 THBS1 SCARF2 MAGEA8 DCAF15 RASSF6 NBL1 RFX7 CLDN3 PHLDA3 IRS2 SLC15A1 CLIP3 S100A14 ITPR3 TP53INP1 FURIN DOP1B OVGP1 PDZK1IP1 MVP PTN KIFC2 GALNT5 PPP1R1A COL18A1 OLFML1 ITGA6 MYRF NR2F2 HNRNPUL2 GSTM3 EPSTI1 FILIP1 WDR6 SELENON LSAMP SCNN1A PCSK5 MKRN2OS GSN SLC2A5 GLS ID2 SVIP KLF6 NMB JUND ADAM9 SDC1 TMEM187 DAB2 NYNRIN MICU3 PEX11G PHC2 CCDC152 RGPD2 CAPNS1 PARM1 FRMD3 PCDH17 IGFBP2 SPACA9 MAPRE3 PTPRD USP35 LAYN CMIP LAMA5 TFCP2L1 SPATA6L SMPDL3A CSRNP3 DOCK4 HSD11B1L ADAM8 TOR1AIP2 EMILIN2 ERMP1 ITLN2 ICA1 CD244 SYT7 AKAP12 WWC3 NRBP2 CXCL16 CLIP4 ZXDA PLAUR SLC38A2 APLP1 ARMCX4 MMP24OS IER5 SYTL2 MAP1A NRP1 KAT2A NUDT19 GATA5 PSTPIP2 METTL25B TMEM170B HEG1 B4GALT5 TCEANC CYP1B1 MIA2 ATXN1 ALDH3B2 IHH SPATA13 TNFRSF19 SMARCD3 PDE5A EFCAB13 JDP2 CNOT11 SSX2IP NPNT TSPAN18 CCDC80 SLC35G2 PIGZ VTN AJM1 APOC3 IL18 SPOCK2 SRGAP1 NCOA7 LONRF3 HPCAL1 DEPTOR SPAAR PHF10 INHBE LAMC2 DYNLT3 FRAT2 PRAG1 BMP1 RELB TAB3 LATS2 RIPOR1 MEGF9 CEBPA SMIM10 TPK1 CCND1 CCNG2 DOC2A P4HTM TMEM88 SYNPO ACAA1 SAMD12 NR4A1 CSAG2 C1orf54 P2RY2 PLP2 PRDM5 PDGFA FAXDC2 PIM3 MREG VPS13C DPP7 NHSL1 GPR12 CEACAM1 PTPN3 GNAI1 PPM1M ALPK2 TRIM38 CHPT1 SELENOP MBNL1 GPRIN3 ITGA3 CAST TIMP1 POTEF NEDD9 GALNT10 ROCK2 JUNB CPQ PCSK1N LAMC1 RRAS TMEM74B POTEE SMAD3 VPS54 PRR15 TPD52L1 PKD2 CYRIA FREM2 USP25 TCIM HSPA12A EHD2 HIF3A PPP2R5B ENTPD2 LAMA1 STK39 HEBP1 LEPR ARRDC4 KLB MPZL2 KCNMB4 ZNF703 RAD51B RND1 RBCK1 HSD3B7 GRHL1 LITAF PRSS16 TGM2 SLC25A4 ANXA3 CYP3A5 GBP2 CAPN2 PHGDH PDE8B FAM20C CPE TMEM185A SGK3 CLIC5 SPINK1 TTC39C IGDCC3 BCL2L11 RAB15 RHOB DOCK11 PLAAT3 ATP10B TACC1 MCUB SLIT3 SPTLC3 LRP1 FTL UNC119B UGT3A1
Column: 13287_2022_3160_MOESM1_ESM.xlsx-GSE128060-UP-GSE128060-UP_changed_genes_list
Caption: The public data sets GSE**1**  Additional file 1. Appendix. 1: Changed genes lists of GSE66282 and GSE128060

Genes (2001): B3GNT2 ZNF43 RPL22L1 BRIP1 PDP2 LIN9 SLC5A3 FAM124A BPIFB1 CNTFR ZNF749 POLR1G SLC25A18 RFC2 ZNF354C SPOCK1 IFT27 PCOLCE2 BEX5 CEP76 AUNIP RSAD1 NEMP1 PPP1R16B MAP2K3 PRCD RTTN SETD3 GMNN SULT2A1 CDKN3 CDCA2 NAA40 IQGAP3 LRR1 ITGB3BP SEPHS1 CALY STK26 RRM1 NUP107 TVP23C ORC6 SGO1 ZNF574 TMPRSS2 CHAF1A CDC6 SPRY4 MCM2 NUDT4 SLC38A12 GLRA1 MYLK TLCD3A KBTBD8 OSBP2 TXLNG TUBE1 GPRIN1 SHPK ZNF319 TSACC SRBD1 PSPC1 ZBTB14 THAP1 ELL SLC7A3 FABP5 LYL1 ATP7B XTBD1 FZD7 GTF2I KDM8 ELMO1 POLR3H TRAP1 CTNS CCDC66 N4BP3 SREBF1 NUBP1 CHTF18 H2AC12 ZNF112 CDCA3 CCDC81 RCC1 CRIPTO3 STT3A TRPA1 SFXN4 TAOK3 LIG3 RAD50 CENPI TMEM135 LRIG1 TCN2 CYP26A1 WDR74 H1-5 GPR155 DHCR7 ZNF324B EXOSC4 HLX RNF214 NCAPG2 ITPRID2 CWF19L2 NUP58 CRPPA TOR3A POLR3E TNFSF14 NGDN TFDP1 NODAL RTL6 CD52 SF3B3 AP4M1 HOXA10 HNRNPA2B1 WDR24 CCDC106 DMAP1 PDSS1 BAZ1A MRPL15 VMA21 HSPA4 MTHFD1 PTGES2 POLR3F ACTL6A MTERF3 KCTD6 SLF1 ZGPAT SHLD1 CKS2 SLF2 ISG20L2 WDR5 EXOSC9 TFDP2 SLBP TSPAN12 LOX KLHL6 TAF1A PDGFD UBXN10 KATNA1 ZNF696 NCCRP1 ECE2 NCAPD2 TSFM G2E3 ICMT PC PTPRG SENP1 ZNF561 QRICH2 ARSL CUL4A NCAPH C17orf58 BAIAP2L2 CCNH JMJD4 EMILIN3 GPHA2 AMMECR1 CCNB1 ZNF629 ERF TRMT13 BIRC5 MBOAT7 STYX HAUS8 KLHL22 CKAP2 DNAAF3 TRA2B MED16 ERI1 TRMT44 DMC1 SLC49A4 TMA16 NHERF1 CHCHD4 DTNBP1 FGFR1 CHTF8 VCF2 CCDC18 CPZ DNA2 MAT2B PXYLP1 DCAF1 PRR11 ZNF878 NUDT16 NFXL1 EBAG9 SMCR8 SMAP2 PYGO2 BUD13 MCM4 ABCC1 PARPBP CCDC163 USP3 LRIF1 BLOC1S3 UNC93A FPGS ZDHHC5 IDO1 ANGEL2 TCF4 NIP7 FIRRM MTFP1 RFK MARS2 XPO4 AP1S2 CLCN1 SLC7A9 C19orf25 LAPTM4B MYO3A NUP88 KCNK5 NCAPD3 VMO1 DSCC1 WDR4 PSMA2 CCR1 ZNF845 ODAD2 H2AC13 LEFTY1 PDE6B IPO5 FGF10 C10orf88 COA7 SECISBP2 ACADM IRX3 SPC24 GLCE SPRY1 CSTF2 CMSS1 RSKR PLK1 PHF2 ACOT1 G6PC3 BET1 EIF4A3 AKIRIN1 TLE2 ENTPD7 PCNT APOBEC3D LIPG TONSL NT5DC3 NET1 PPM1D ATXN2 KIF24 ZFR2 PKM SART3 TIMM10 ADISSP FANCI PDK3 GAREM2 CBX5 ESRP1 FUT2 DHX9 TBXAS1 MRPS6 ECT2 ATP6V0A2 ESYT3 WRAP53 ENO1 WNK4 RMI2 FLRT1 ZNF507 DYNC2I2 ACAD8 ACOT2 ZNF470 CCT8 TIAM1 MAD1L1 TIPE1 FAIM RNLS TBC1D13 SACK1D CHD1L PALD1 MAPK7 CA4 XAF1 AAAS GZMM GRPR SHFL TRMT10C DISP3 ANGPTL7 GEMIN2 NUP54 AASDHPPT CDK8 PDHB HTR1D RUMY1 GPAM URB1 PHLDB3 RXRG SRSF2 NTHL1 LYAR WDR53 BRIX1 MAGEB1 ZNF44 KNSTRN ACY1 MYOZ3 FAM174C PRRC1 SRCAP MYG1 CORO2A GUF1 PCLAF GPHN MRPL47 WDR89 NAB2 C11orf98 VANGL1 FASTKD3 PIH1D1 MOB3A TMEM165 H2AC11 C16orf46 GPATCH4 SV2B ADGRG7 TRIM11 RAB34 ZNF668 PCYT2 DDX23 ZNF573 TNS2 S100Z POLD2 EXOC3L1 MRPL22 ACTR3B ZNF654 TADA1 RMI1 C9orf40 DNAJC11 CENPK TFR2 CPB1 PLPP4 COQ2 HDHD5 SERAC1 ZMYM1 TRMT1 DARS2 DENND2C CHAMP1 ITPRID1 GNG2 MAT2A GSTCD PLEKHA6 TESMIN RRP1 S1PR5 C5orf34 RGS8 ARHGAP26 PAICS PHF5A ERI2 ZNF385D RELT RAD51AP1 ZCCHC8 TARS3 DEK RRS1 APOC1 SMC4 PANK1 H1-4 CLMP H2AC20 HMCN2 ANTXR1 MTBP SPINK4 SCAND3 LSG1 NAT10 ZNF418 DNPH1 ZNF879 NFASC ACOT4 TCL1B COCH PDK1 NPPA CCNI2 GPD1 NPR1 NRXN3 PFAS SEPSECS MED20 DUT HNRNPH3 NEO1 ZNF567 MAL2 USP10 USF1 PA2G4 ZNF616 LURAP1 TMEM39A KIF20A IMP3 C21orf58 TRIP10 EPHB3 IFNGR2 GATB MPV17L2 GPC4 MX2 ARMC7 SHOC1 LGR5 H2BC12L RFWD3 PCGF6 TACC3 XRCC2 ZNF304 UTP4 RFC3 NEURL2 SIGLEC7 C7orf25 RGMB RPUSD2 CCNJ CIP2A ARHGEF16 RANBP3 LYZ SEMA3E SNRPD1 TP53I11 KIF7 LIG1 REXO1 YBEY ARHGEF38 USP51 PLRG1 TOP2A MAMSTR ARFRP1 PUS7 MOGAT3 TRAF2 GPR55 PTPRS NUP50 PTK7 RRM2 CHRAC1 QNG1 ERBB4 NEIL3 SERPINE2 SLC25A33 YPEL4 EXOSC8 NOL12 GALR2 BEST2 JRK FUOM PJA1 MIIP CD177 TRABD RNF168 TMTC1 DHODH CCDC86 CDC25C MMAB GPR78 ZSCAN25 ERICH2 PGAM5 CEP55 NUDT15 ZNF236 SNRNP40 LIX1 SLC15A4 EEF1AKMT2 NPC1L1 POP1 VIPR2 RAI1 TPH2 OCA2 TUBA1B PIR GPRIN2 NOLC1 HS3ST3B1 RUMY2 RND2 RBP5 TAFA4 BANF1 IL17RD GRIK1 ESCO2 SLC13A3 KCTD15 QSOX2 EPHA4 STIL HELLS ESPL1 GAB2 SUSD3 C13orf42 LGR6 RBPMS2 CSPG4 NLE1 HECW1 NQO2 SLC13A2 ITK GNPNAT1 AGTRAP BORCS6 DBNL DBF4B DCAF4 PSMG1 HEATR1 PRIM1 LYPD2 MPHOSPH9 RPA1 PLSCR1 DNMT3B SALL4 CDCA8 DNMT1 FAM20A GALNT17 TMEM232 MCOLN1 VMA12 SLC2A1 CEP295 FBXO36 ZIC3 RASSF10 LETM1 RAB3IL1 ZNF701 ZNF525 TRIP13 TXNL1 PFKFB4 RIMBP3 IZUMO4 RBMXL1 HMGN1 UCK1 LGALS2 SLC25A38 FKBP11 C1orf159 AQP4 MTRFR MBIP SHMT1 PDE2A GAR1 GYPC USP2 ST6GALNAC5 TMT1B TOE1 PPIH MRPL32 MYBBP1A MELK COL9A2 MAD2L1BP ZNF583 CRIPTO TTF2 ZNF844 IL27RA CCDC74B ANP32B ZNF718 RBM8A SMIM13 CDCA7L PRMT5 CDC20 ZNF730 ZMPSTE24 H2AZ1 ANKMY2 H3C8 DRG1 ARHGAP24 ADGRD1 GTPBP10 GCDH PARL CKAP2L PLEKHG2 TADA2A PHAX SKA3 ZNF384 IFT22 NUP188 E2F3 GBGT1 PIF1 ALDH7A1 EEF2KMT VSIG10L DENND1C TGFBR3 BORA DACT2 STK32B GCAT FREM3 TRIM59 NIPSNAP3A GMEB1 TSPO STK17A HSPBAP1 SLC1A7 ARSI UTP11 SDHAF1 TUBA1C ZNF417 GPR141 NDST1 H2BC17 DNAJC22 C19orf81 PRCC CDCA7 ZNF207 AK2 ZNF836 GBP4 FADS6 TRIML2 CBX2 TMEM97 MPP2 ETNPPL GNB3 EIF4G1 SH2D2A COL13A1 BLTP3B ENPEP TTC13 MAK ATAD2 TK1 SLC6A19 ZHX2 CRY1 MACROH2A2 QTRT1 UTP18 SAMD11 HNRNPA1 COQ6 DDX46 NSDHL SPAG5 SLC25A22 CDCA4 OPLAH NUF2 ERMAP RPA2 H4C9 FANCD2 XRCC3 C1QBP GART NUP37 KCNJ6 ADAM19 SLC25A17 DNAJC2 ADH6 PHKA2 MZT1 ZNF850 MED31 INCENP LEO1 ZNF786 FXN THTPA PRKCQ UCP2 CDIP1 NFATC3 CNOT1 FOXP2 DSN1 ENTR1 ADRA2B SCRN2 FSTL4 RBM17 ATAD5 EEF1E1 GADD45G LPAR2 SLC29A2 KIAA0753 PTCH1 XPO5 H2AC17 GEMIN4 PRPSAP2 PCF11 ALG8 DGKK CENPU RASGEF1A NUP93 CSTF3 AQR CXCR4 ZNF473 H2BC12 METTL13 GCNT1 SNRPB WRN SLC25A15 CHEK1 RBM19 RSBN1 GINS3 VPS4A NLRP9 TSPOAP1 DRC3 PCDHGA10 CNTNAP2 WDHD1 KCTD12 APEX1 PNPLA1 ASF1B RIPK2 SUV39H2 CCDC15 ALDH16A1 CPAP MTNAP1 YARS1 ADCY5 SLC25A32 MTFR2 CEP170 UTP20 ST8SIA4 RRP7A C1orf174 ILF3 RAD54L RAE1 ALG1 ACOT7 IPO4 REEP6 ARHGAP28 LMNTD1 CENPP YEATS2 TAF4B LDB2 CCDC127 AP1AR TBC1D17 TFRC CEP15 ZNF124 SPTBN2 XYLB E2F7 ITGA5 TSNARE1 ZNF234 STRIP1 ZNF500 SACM1L SNX33 CELF2 RAN PALB2 MEGF10 CLSPN PDCD2L TMEM86A SAFB IDE CDCA5 C2orf42 TNNI3 DDX31 AARS1 EPB41L4B TNFSF9 HMGA1 DBF4 UBE2N SDSL SFXN1 XPOT METTL4 CHRM5 TCHHL1 MRPS2 PIK3R5 OSBPL11 AP3M2 NOB1 HLA-DRB1 AJAP1 CRMP1 XPO7 WDR75 RRP12 TIGD4 CDK5RAP2 ANAPC2 PTBP1 LRATD2 MTRR GYS1 CHD7 AKAP1 CCDC169 VOPP1 ODF2 LIN54 DDX21 GFM1 ZFAT MN1 CCDC40 VILL HECTD3 GTF2E1 ANO5 SFRP1 MACO1 SFXN2 LZTS1 L1CAM ETV4 MIOS APIP SHROOM4 ZAP70 ERVV-2 TMEM201 TVP23A WDR62 UBE2C UNG DNAJC30 CDK17 PCDHGB4 ZBTB2 BYSL PIMREG IL2RB HMGB1 RTL4 E2F8 CRTC3 EIF2S3 ZSCAN1 PES1 RBMX PPFIA3 PBK OTX2 KIF20B NEK5 ZNF253 STOML2 GOLGA7B NUP205 SERPINB6 GATA2 NUDCD1 ZNF92 MCM10 RANGRF DPH6 RERG PTRH2 PIM2 CEP43 ANP32E CCDC117 PAQR5 TMPO NR2C1 NAE1 PRMT3 MTA2 CEP72 HSD17B12 SLFN5 PSRC1 ZSCAN20 RARG ASPSCR1 SHISA2 C7 EFHD1 PROB1 NFKBID ARHGAP11B FNBP4 EDA MGAT2 ZNF813 FANCG IFNLR1 FDFT1 STMN3 ZNF248 CMTR1 DIAPH3 LRRC7 SSTR2 ENOSF1 CYB561 ZFP62 MRPL48 PGBD2 GPR63 RNF152 INTS7 ZNF180 DDX39A HSPA9 HK2 OIP5 SHISAL2B SLC27A2 TACO1 ZNF232 L3MBTL2 POP7 IL15 ADORA1 ZNF610 MTCL2 ANGPT4 SLC27A6 USB1 GLYCTK RAD1 AURKA TRIT1 RBL1 PLEKHO2 ZNF354B SDF2L1 RNF138 CDH15 BPNT2 C1orf74 C8orf76 MCAT CRELD2 NAA25 NUP155 MCCC2 NOL11 CCN6 MCM7 CEP78 KIF18B NUP62 ARL14EP EARS2 TTK LRIG3 CHEK2 MAK16 NABP2 MIEF1 TBC1D3L UTP3 FZD5 ARHGEF39 ZNF714 RPSA2 ATP5F1D CCKBR SGO2 KCTD9 SCAF4 DDX11 TMEM14B POLE2 CWF19L1 MYH14 EXO1 RUSC1 RAD51 SUB1 CEP70 VRK1 PPEF2 MYCT1 CD40 TRIB2 TTC23 EML3 PDCL3 LTA4H BRINP1 MRM3 BOLA2B ZNF530 TGS1 NCR3LG1 PLCG1 PCSK9 GINS1 UTP15 SCD ZNF823 FAM184A ZNHIT2 RAD54L2 HBE1 C4orf46 USH1C FANCM PTGDS RRP15 RBM14 ECD ANKRD54 LEP SLC5A4 PPFIA4 NALF2 MRPS15 HENMT1 GOLT1B CEP135 ZNF101 ABHD17B CA12 ESCO1 HJURP DLGAP5 CEP131 ZBTB8A POMK KRI1 HTATSF1 FOXH1 FANCA PSMD11 FANCL U2SURP ADGRL1 HAUS3 ZNF773 LTV1 GABRB2 ZNF684 TIPIN MSH2 PITX1 CCDC91 NUP35 UNKL ALG2 CA2 KDM2B TDRD7 NKX2-5 MSR1 PODN GSPT2 POLE3 RACGAP1 IARS1 CLDN11 CENPE EVPL MAGOH ZWINT VPS51 AP4S1 CDK1 ZNF821 NDRG4 HHEX ABCC12 CREB3L4 MIS18A ZYG11A LHX1 DHX34 HMBS SLC19A1 UBE2T SMC1A TDRD15 ZSCAN32 PLXNA2 KICS2 CDC45 MAP7D2 ZNF326 RFPL2 EED TTLL12 ZNF423 ACKR3 FCHO1 TUBB POLR3K ATP11C EGFLAM DENND2A PEX10 INTS10 FBN3 QPCTL PRSS51 PAQR4 H1-2 MAML3 EVX1 ZNF600 ZNF671 CFAP298 AIRIM WDR77 HROB ZSCAN23 BUB1 MARVELD2 ZNF594 NIFK TBC1D31 FEN1 CCDC137 CCDC196 TDRD3 BLM TMEM92 CLEC11A PEF1 PSME3IP1 HCFC1 CPNE6 GRPEL2 PPFIBP2 RNF2 CAVIN2 GCSH COL26A1 EOMES BARD1 HMGB2 ACAT2 CBS OXCT1 APOO PPARGC1A CENPH KYAT3 LRRC8B CD320 SPDYE5 BCCIP RADIL KIF11 ANKDD1A KLHL15 NFYB ZSCAN12 PDHA1 HMGN3 RAB3D LAMA2 DVL2 HTR1E TRIM36 SNRPA IL17RB POLD3 RBM12B NOS3 ZNF202 NEK2 ING1 RIGI NCAPG DHFR SIN3A HMGB3 DPH2 RHOF CCNB2 CRHBP BRWD1 CFAP221 ASPM AARSD1 MRPL1 SALL2 CEP44 HIRIP3 CDK2AP1 HNRNPM EMB UTP14A SLC29A1 REEP4 NME1 TEDC2 NDOR1 KIF2C BCOR ARAP3 CCDC171 DEPDC5 CIPC NEK4 MYO10 MRE11 SIMC1 DOLPP1 MMS22L H2AC16 CCNF CTSC CCNE2 PSMC3IP ZNF230 OGFOD1 NOP56 MRM2 COMMD4 ZIC5 RUMY3 FRMD5 KIAA2012 STC1 CENPW PMS2 SMC2 ABCE1 ZNF70 FADS2 CLUH SLC6A11 ZW10 CRB2 SRSF1 SLC35E2B TMEM200C ANO7 LDLRAD3 GIN1 MCF2L2 PACRGL CERS4 HESX1 LSM5 COX16 ATP8B3 G3BP1 TIE1 THAP10 BRCA1 KIF18A TRDN S1PR3 SALL1 ROM1 HCN1 NXT1 ZNF770 PCDH1 ZNF20 THEM4 CAPRIN1 POLQ ZWILCH ARID3B SMARCAD1 SLCO2A1 ZNF14 SRSF10 HS6ST3 ACOX3 RBBP4 DDHD1 INSIG1 SDAD1 HADH TFB2M SCML2 TRPC7 LMNB1 BMPER ALDOC HMOX1 RPGR EXOSC5 NFRKB KANTR PPAT INTS2 TOMM20 DTL FBXO5 PLIN5 FUT1 UHRF1 SPATA2L POLA2 MVK SRSF3 VAV3 FKBP5 EGLN3 ZGRF1 RPS4X ZNF695 AGMAT TBL1XR1 PAMR1 WDR12 CCDC77 FAM111B UBE2D1 POLD1 BHLHE41 MON1A ARMC6 RPP30 GRIP2 RNF24 MTG1 CDC42EP4 P2RY1 LBX2 UBXN8 PDCD7 HSD17B14 RFC4 CBLL1 SUMO3 SLC2A8 PVRIG TSR1 OSGIN2 SLC20A2 PDXDC1 URB2 ITPRIPL1 TMEM38A SF3A2 DTX2 BUB3 FANCB PHETA1 CFAP119 GNL3 PRTFDC1 POC1A H2AX EPB41L4A ST6GAL1 C1QTNF12 ZNF649 SLC39A8 C1QTNF1 MAD2L1 PPP1R26 CDS1 SPATA24 MCM3 LRRC40 CTPS2 TMC6 TMEM106A IFRD2 WDR76 TPPP2 VWF CTPS1 PRDM14 CCNA2 DIS3L METTL1 PRKAG2 ZNF275 KIF23 CRYGN RIBC2 EIF1AX CFAP20 ZNF544 ZFP1 MCM5 AIF1L DMD RNASEH2A RNF125 CDK15 ZNF239 ZNF235 PPP2CA GFER ETV5 NDUFAF4 CFAP97 POLA1 RPF2 GRP PIAS2 NRG1 BTN1A1 TSC2 TROAP TUBB4B DFFB NCLN FGF12 PDF ARL17A WWP2 ATP12A UCHL5 CDC42EP1 MED18 PAX6 MSRB1 PKHD1 ILK RBBP9 ZNF595 FADD ROR2 ORC5 ARHGAP40 SNRPD3 ZNF446 SERPINB9 AMDHD2 ZNF792 STEAP3 HSD17B7 NUDT5 ZNF790 SELENOV RTKN2 SERHL2 SCLT1 PNPLA3 CCDC74A GSC ASPG GPR35 MARCOL HMMR RFESD ZFP64 ZNF543 HSPH1 ZNF93 PDIK1L IFITM1 CDC20B FADS1 CNDP2 PSMA5 IQCB1 PRMT1 IQCK TMEM243 KIF14 TRPC5 PCDHGB6 BUB1B HAS3 NUSAP1 CFAP46 PARP1 EPHA1 GMPS DYNC1I1 RFC5 PINX1 AURKB FGFR4 NASP ZNF526 ZCCHC14 CYP27A1 PPWD1 HYLS1 FAM185A MRPL20 LGALS1 LRRTM4 GRIN2B MED12L KCNK12 DEPDC1 EPHB1 ZNF22 PLCG2 KCND2 MCCC1 CCDC34 GPR151 UBL4A CPSF6 FAM110B CCT6A ARHGEF2 PKMYT1 MAF TBX10 MCM8 SNX16 H4C8 MIER2 CSE1L SPDYE3 THNSL1 FBXO34 ABCB6 HDAC11 DDX20 PRR29 DCTPP1 STRIP2 CD34 HOMEZ EXOSC3 SHPRH GABPA LARS1 NME8 TNFRSF11A SLC25A13 SLC35A3 MTMR11 PAXX DAB1 MPV17L FTSJ3 CPT2 MTG2 ARHGEF15 MAGOHB LIN7B KPNA2 RCN2 ZCCHC10 BCL7C TICRR EIF2B2 BLVRA FLT4 ZNF77 SMAGP LIN28A TMEM70 LATS1 CLCA1 GNL2 HOATZ MID1IP1 ENOPH1 DONSON SSUH2 NTRK1 SF1 PRC1 CFAP43 WDR36 SEC61A2 KIF4A ITGA7 ZNF443 PTGIS POMC PPIL2 ZNF256 CDK18 RHNO1 NLN SPIN2B PPM1F MYO1A SPATA32 CD99L2 DCP2 PHYHIPL ZKSCAN2 ERVV-1 TMEM52 TIMELESS ZNF724 NCOA3 ANP32A SYCP2 RSL1D1 RANBP1 SLC39A10 DZIP1L BEND4 STEAP1B PELI1 H2BC11 USP50 EIF1AD CENPV CRIP3 SAAL1 CENPO TTC39B CACNB1 SEH1L MLH1 NPM1 TNNT1 SPOCK3 LARGE2 BCL2L12 ZSWIM3 FOXM1 ALG10 KBTBD6 NCK1 CPNE2 DHRS13 BEX2 CAPG EZH2 ECHDC3 SMAD1 ZNF30 CELF5 L1TD1 ZNF814 ZMYND19 UBE4B LSM6 PITHD1 PRSS33 TANGO6 BRCA2 TYMS TMEM220 C1orf35 FBXO44 PSME3 FAM186B ZNF571 EXOSC2 PLCH1 EVC2 KNL1 PYCR1 CACYBP TPX2 ZNF134 HMGN2 EPO B3GLCT NT5C NDC80 GINS2 NSUN2 ZNF354A ZNF585B NOXA1 RILPL2 MIXL1 NREP CENPN LHX2 YBX2 HNRNPD GNL3L ZNF433 ASF1A PCNA CC2D2B RECQL4 UBXN11 SOX17 SPDL1 TELO2 DOHH MAGEB17 SGPL1 PUM3 ANLN TEX10 APOBEC3G SLC11A2 C1orf21 APC ALDH1B1 DNAJB11 BNIP3 DOP1A TBX20 HS3ST3A1 SOAT2 FBXO46 CENPF CCDC134 ZFP82 SEMA6A PPHLN1 PARP2 ISX PHF13 MRTO4 LYG2 TRA2A LSM14A KCNK10 FERRY3 KIT GAS2L3 PREX1 CCDC138 MRPL16 ZNF281 NTAN1 RBM3 OTX1 RRP9 MCM6 GDF3 NRP2 DHX35 CKM DNTTIP1 P3H2 HASPIN TCOF1 DKC1 GPSM2 ZIC2 CCHCR1 MITF IL17RE BEND3 SP6 MRPL17 HEMK2 ESRP2 TCEAL8 NOP2 RPP25 NOC3L PPM1N GRSF1 FUS ZNF407 RGS19 SLC26A1 TNFRSF11B DEPDC1B UAP1 TXNDC15 CKS1B REX1BD ALG11 ZNF607 GAMT GMFB FOXRED1 GAL AIMP2 ZNF799 ZNF519 EOGT HP DSCAM IQSEC2 NCOA5 PRELID1 ZIK1 DTWD2 CENPM ZNF57 CASP8AP2 VRTN SUFU LDHA ASGR2 MMACHC ANKFN1 GEMIN5 DNAJC16 PSMA3 KCNV2 SLC28A2 RGS7BP KNTC1 NKIRAS1 SASS6 AMD1 ZNF215 ADPGK MOK RUVBL1 COMTD1 MSANTD2 ASL IFT70A MGME1 HMGA2 TRIM37 ALDH4A1 TTLL6 ADGB FAM110A TFAM FLG2 KANK2 IDH1 SYNE4 UBA5 ESF1 RBBP7 SHCBP1 HSPA8 CAND1 TMX1 ISOC1 PLK4 MTPAP TCEAL9 JAZF1 TMEM216 ASAH2 H2BC14 CYB5B LYRM7 NPY NAA50 CDK4 MSH6 ACADSB COA6 SNRPF PPP1R16A MIS18BP1 SETD1B TEX101 CRKL HMCN1 RASSF3 PROSER1 DDIAS ALPI CYP11A1 FANCF ARHGEF4 FMOD CDC7 FBXO30 SRRT TP53 LRP8 JAK3 USP1 C8orf33 CCDC51 SHBG ERCC6L SQLE ZNF200 BUD23 HACL1 CALCR GMPPB SPHK2 DUS3L EPHX3 MRPS34 HAS2 S100PBP KCTD14 ORC1 ZNF771 POLG2 PAK1IP1 SPOUT1 GTSE1 PRR5L ZNF107 MRPL11 KLK7 AGMO NDC1 UMPS MAP3K4 MASTL
Column: 13287_2022_3160_MOESM1_ESM.xlsx-GSE128060-DOWN-GSE128060-DOWN_changed_genes_list
Caption: The public data sets GSE**1**  Additional file 1. Appendix. 1: Changed genes lists of GSE66282 and GSE128060

Genes (370): FAM120A SLC7A6 NAB1 AFF4 TBC1D12 IQGAP1 TNFRSF21 GLE1 CEP128 MID2 RBMS3 KRT5 TMTC2 TENM3 UEVLD SSH2 ITGAV FER THSD1 CLASP1 SUSD1 DST ATP5F1C EPAS1 NHSL1 AGAP1 ST3GAL5 ABR GRB10 ZFY MCTP2 CTBP1 ASXL1 SEC31A P4HB TBC1D14 FLVCR2 NF1 GREB1L SNX13 RSRC1 TEX2 TAOK3 ACVR1B TNFRSF11A MED13L GPRC5A RAB31 MID1 KANK1 RXRA MYLK PPP1R13B LTBP1 USP25 VPS35 AAGAB GSK3B HECW2 PRSS12 NPEPPS HP1BP3 SENP6 SLK ELMO1 CASK TUT7 CHD7 ARHGAP10 RASGRP1 RABGAP1 LAMB1 TEAD1 SETD3 KLHL20 NBAS DNAI4 POMT1 BCAR3 B4GALT6 FBN2 PLEKHA2 SNX1 CCDC9 LRCH1 SGMS1 PRKRIP1 AHNAK KIF16B SLC7A2 MAP2K4 SLC20A2 ACTN4 TXNRD3 ZBTB46 SNX25 SLC38A1 VAV2 PALLD SPECC1L FARP1 MYOF NALF1 FN1 ARHGAP32 CRPPA NRXN3 FGFR1 PTGR1 MDM2 CDH1 CWF19L2 HERPUD2 SH3KBP1 AXIN1 ESYT2 AGO4 CFLAR FAM228B PRTG GAB2 SDF4 EPSTI1 PUM1 ESCO1 POM121 TLK2 ZFAND3 QTMAN WWC2 COP1 RBM39 MYH9 FAM169A KLHL24 CREB3L2 ENC1 TMEFF1 AKT3 CHD1L CRKL LIFR GRIP1 PDZRN3 RPRD1B RASA1 LZIC ITPRID2 RNF217 KDM1A FOXJ3 PLEKHM1 FCHO2 UBE2G1 PELI2 PTN SMG1 FNDC3A AMOTL1 MED12L RERE ILKAP DISC1 ZZEF1 ACOX1 DHTKD1 SIPA1L2 TRIO GLT1D1 ATE1 PTK2 ERCC6L2 XRN1 YAP1 RELL1 KRT6B BMPER ATP2B4 ZC3H12C BANP PARD3 RYK TBCEL KLHL8 SDC4 CLIP1 ARFGEF2 TEP1 SANBR PDE10A TGFB1 RREB1 PHKG1 MPZL1 PRKD1 DAP3 KITLG FAM114A2 PKN2 SDK1 PIAS1 CBFA2T2 SEMA3C FREM2 HABP4 CSF2RA FLNB PICALM CLDN10 UTRN CSRNP2 MTSS1 GFPT1 HADHB TLE4 TRPM7 CORO1C RAB11FIP1 NRF1 TACC1 ASAP1 PLPP3 NUDT4 FMN2 MAP3K1 ATP1A1 CSGALNACT1 SEPTIN9 GLIS3 FNTA EXOC6B TIAM1 PTPN12 TOLLIP BBX RARS1 KRT7 HOOK3 EPB41L4A TMEM135 PAPSS1 PIK3C2A COCH CGNL1 AP4E1 LYPD6 KLHL2 SETD2 DOP1B SDHAF2 FBXW4 PHLDB2 EXT1 ZNF124 POLI REV3L SLC35D2 DNAH14 CDYL SEC24A BRWD1 MGAT5 TNS3 CCDC134 GLCCI1 BCKDHB MARK4 VWA5A ARSL ZNF521 SMN1 GALK2 LPIN1 MANBA CYP24A1 RSPO3 DENND1A ETFA CRIM1 RBM23 MCF2L2 TBC1D1 WASHC2C SAMD4A MVB12B NADK2 PTTG1IP FGFR2 GRAMD4 ZCCHC7 SMYD3 SFMBT2 CDYL2 ZFX RUNX2 TMED2 BIRC6 PSEN1 SOX5 EPB41L5 SLC9D1 FNDC3B TRIP12 CDK19 ARHGAP29 GOSR1 THNSL2 TPK1 KDM7A DLG1 DNAJC6 SLC8A1 WWC3 WDR20 ADGRL2 RASGEF1B HAS2 BMPR2 GRHL2 WSB1 LPAR1 FUT8 ZMYND11 ELF1 ARHGEF12 RAB3IP ZFPM2 SLC15A4 RHBDD1 DTNBP1 CAP2 PDPK1 HERC1 GRHL1 ADD3 NRIP1 PLEC EMILIN2 KDM4B PRRG1 VN1R1 MAGI3 VAPB MTMR3 DGKD UBXN7 MRTFA RHOBTB3 TIMMDC1 APBB2 SPECC1 KRT19 THBS1 LPGAT1 FBXW8 N4BP2L2 ELMOD3 RAPGEF5 KRT8 ZNF148 RILPL1 OAT SETBP1 ASH1L KHDRBS3 PIK3C3 TLK1 ATXN7 RNF19B PHKB
Column: 13287_2022_3160_MOESM2_ESM.xls-up_HE_vs_DE-Unnamed_14
Caption: (3 samples) indicate that these data are normalized and cross-comparable, as shown in Fig. **2**  Additional file 2. Appendix 2. Table S1: Upregulated and downregulated differentially expressed circRNAs during the hepatic specification

Genes (159): TKT H2AC15 PPIA CENPO ARHGAP23 MAGI2 ENOPH1 EIF4A2 MAGOH ALDH3A2 PTAR1 MDN1 FKBP5 DIPK2A SLC47A1 PTPRG DDX11 TCP1 GPC4 PTPRS MRPL3 HNRNPA2B1 STAT3 SNU13 YWHAE CHAF1A DYNC1LI1 FUBP3 LDHB CEP85 PRKRIP1 EIF4A1 PSD3 KIAA0586 VWCE ILF2 XRCC5 LARP7 DHCR24 DDAH1 GRID2 NDUFAF3 KDM4A LPAR3 EIF2AK4 JADE1 RPL7A HPRT1 GMDS DNMT3B GNB4 EEF1B2 MBTD1 PTGES3 LAPTM4B SNRPN PDK1 ZNF483 GFM2 RRP1B SAMHD1 MTHFD1 USP13 XRN2 UBB SACS MSH2 FAM216A AZIN1 NELL2 PABPN1 NUSAP1 RCL1 H3C4 TRA2B TSPAN12 ADAM22 ATXN7L1 NBEA SOD2 SERINC2 CCNB1IP1 PTBP2 VCL SNX5 POLE PSMB1 ITPR2 LCLAT1 AP1S2 GCA NETO2 NR3C1 CNTNAP3 GNA14 G3BP1 CTSC USP44 TMEM132D TRAP1 PAK1 XPR1 RPS8 LAS1L GFPT2 EIF2AK2 MCM7 ACACA LRPPRC NUCLEOLIN ACTG1 PHC1 NOP56 GRTP1 HELQ ECPAS RPL27A TTC39C GPC6 EFTUD2 HACE1 G3BP2 SEC22A RPS4X PRRC2B AHSA1 VASH2 H1-3 HSP90AA1 IFITM3 SHC3 SORCS1 SRSF5 ADCY2 FANCL ESPL1 ABHD17B DNMBP CCNG1 COX7C DNAJB6 USP32 UQCRH AASS KSR1 SEPHS1 TMEM63A JARID2 EIF3E ACTR3B HELLS WDR19 PIGB SS18L2 URB1 DAZAP1 POLR3G FBXL16 IPO5
Column: 13287_2022_3160_MOESM2_ESM.xls-down_HE_vs_DE-Unnamed_14

Paper: PMC9461288 (part 2 of 2)
